Paper: PMC8200290
Gene lists read by software from the paper's tables and supplementary files (Rummagene). Names were converted to human gene symbols, whatever the organism studied; row order is not kept.

Column: LSA-2020-00651_TableS7.xlsx-TableS7-Supplementary_Table_7_Genes_tested_by_qRT-PCR_in_McGill_BCC_sample_cohort
Genes (19): BUB1, CCND2, CDC6, CRNN, CXCL9, DACT1, FOXI3, FZD8, KRTAP11-1, LEF1, MMP1, MMP10, PCDH11X, PDGFA, PTCH1, PTCH2, SMO, TRAF4, WNT6

Column: LSA-2020-00651_TableS11.xlsx-TableS11-Supplementary_Table_11_Differentially-expressed_genes_between_advanced_BCC_vs_non-advanced_BCC_using_edgeR_FDR_0_05_and_FC_2_or_FC_0_5
Genes (1635): ABCA4, ABCC12, ABCC5, ABCC9, ABCG5, ABI3BP, ACAN, ACAP3, ACCS, ACHE, ACKR4, ACOT1, ACRBP, ACSBG1, ACSBG2, ACSM6, ADAD2, ADAM11, ADAM12, ADAMTS10, ADAMTS12, ADAMTS13, ADAMTS16, ADAMTS2, ADAMTS4, ADAMTS5, ADAMTSL2, ADAMTSL4, ADAT2, ADGRG5, ADH7, ADHFE1, ADM, ADORA3, ADPRHL1, ADRA2A, ADRA2B, ADRA2C, AEBP1, AFF3, AGAP4, AGAP5, AGAP6, AGAP9, AGBL2, AGBL4, AGR2, AGXT, AIFM3, AKR7A3, AKR7L, ALB, ALDH1B1, ALDH1L2, ALDH8A1, ALG1L2, ALOX15B, ALOX5AP, ALS2CL, AMBP, AMPH, AMT, AMY2B, ANGPTL2, ANKDD1A, ANKDD1B, ANKK1, ANKRD13B, ANKRD23, ANKRD24, ANKRD30BL, ANKRD35, ANKRD36, ANKRD65, ANKS3, ANKZF1, ANO2, ANO3, ANO9, ANPEP, ANTXR1, ANTXR2, ANXA1, ANXA5, AP1G2, AP3B2, APBB3, APLN, APLNR, APOBEC3D, AQP7, AQP9, ARGLU1, ARHGAP33, ARHGAP40, ARHGEF33, ARHGEF37, ARID3C, ARL5B, ARMC12, ARMCX4, ARMH1, ARMH4, ARMS2, ARSB, ARSL, ART5, ARVCF, ASB16, ASIC3, ASIC4, ASPN, ASTL, ATAD3B, ATAD3C, ATF7IP2, ATG16L2, ATG9B, ATP2A1, ATP2B2, ATP5MF, ATP8B3, AVPR1A, AWAT1, AWAT2, AXDND1, AXL, B3GAT1, BAG2, BAIAP2L2, BAP1, BCAT1, BCL2A1, BCO1, BCO2, BDNF, BEND6, BEST4, BEX5, BFAR, BICD1, BICDL1, BIK, BIRC5, BIRC7, BLOC1S1, BMP7, BMPR1B, BNC2, BOLA2B, BSN, BTBD16, BTNL9, C10orf90, C11orf21, C11orf96, C12orf57, C19orf18, C1QA, C1QB, C1QC, C1QTNF12, C1QTNF3, C1QTNF6, C1QTNF9B, C1orf159, C20orf203, C20orf204, C20orf96, C2CD4C, C2orf66, C2orf92, C3AR1, C3orf80, C5AR1, C5orf63, C6orf141, C6orf163, C8G, CA3, CA6, CABP4, CACNA1A, CACNA1D, CACNA1E, CACNA1F, CACNA2D2, CACNA2D3, CALHM5, CALML6, CALU, CAMK1D, CAMK2B, CAPN11, CAPN3, CAPS, CAPZA3, CARD6, CARMIL3, CARNS1, CASQ1, CASS4, CATSPER2, CATSPERE, CATSPERG, CATSPERQ, CATSPERT, CCDC14, CCDC146, CCDC148, CCDC154, CCDC159, CCDC17, CCDC183, CCDC191, CCDC24, CCDC30, CCDC39, CCDC40, CCDC57, CCDC78, CCDC80, CCDC81, CCDC88B, CCER2, CCHCR1, CCN1, CCN2, CCN4, CCN5, CCNB2, CCNL2, CCR1, CCRL2, CD14, CD160, CD163, CD180, CD19, CD248, CD55, CD68, CD86, CD93, CDH11, CDH2, CDHR3, CDK10, CDK11A, CDK14, CDK20, CDK5RAP3, CDKL2, CDYL2, CEACAM1, CEACAM19, CEACAM5, CEACAM6, CECR2, CELF4, CELF5, CELF6, CEMIP, CEMP1, CENPT, CERCAM, CES3, CES4A, CFAP119, CFAP144, CFAP43, CFAP44, CFAP46, CFAP58, CFAP65, CFAP69, CFAP70, CFAP91, CFAP96, CGB7, CHAC2, CHD5, CHIT1, CHKA, CHL1, CHN1, CHODL, CHPF, CHRD, CHRDL2, CHRM1, CHRNA10, CHST11, CHST15, CHST2, CHST5, CHSY3, CHTF18, CIART, CIDEA, CKAP2L, CKB, CLDN17, CLEC11A, CLEC12B, CLEC18B, CLEC2A, CLEC2D, CLEC4D, CLEC4E, CLEC4F, CLK1, CLK4, CLXN, CMYA5, CNIH1, CNN3, CNTN1, CNTN6, CNTNAP3, COL10A1, COL11A1, COL12A1, COL15A1, COL1A1, COL1A2, COL24A1, COL2A1, COL3A1, COL4A1, COL4A2, COL4A6, COL5A1, COL5A2, COL5A3, COL6A1, COL6A2, COL6A3, COL7A1, COL8A1, COL8A2, COLEC12, COLQ, COMMD1, COPS9, COPZ2, CORIN, CORO6, COX7A1, CPAMD8, CPED1, CPLX1, CPNE7, CPXM1, CPXM2, CR1, CRABP1, CRACR2B, CRB2, CRCT1, CREB3L1, CREB3L2, CRIP3, CRISP3, CRISPLD2, CROCC, CRYGS, CSAD, CSMD1, CSPG5, CSTB, CT45A1, CTAG2, CTAGE4, CTAGE8, CTHRC1, CTRC, CTSK, CTSS, CUL9, CUTA, CXCL17, CXCL3, CXCL5, CXCR1, CXCR2, CXorf65, CYBB, CYGB, CYP26A1, CYP27B1, CYP2B6, CYP2C8, CYP2C9, CYP2D6, CYP2W1, CYP3A4, CYP3A5, CYP46A1, CYP4B1, CYP4F8, D2HGDH, DAB2, DACH1, DACT1, DACT2, DBNDD2, DCAF4L1, DCDC1, DCDC2B, DCN, DCST1, DCUN1D2, DDT, DDX25, DEFB1, DGAT2L6, DGKI, DISP3, DKK1, DKKL1, DLGAP5, DLL3, DLX4, DMBT1, DMPK, DMRTA1, DNAAF1, DNAAF11, DNAAF3, DNAH1, DNAH12, DNAH14, DNAH2, DNAH6, DNAH7, DNAI1, DNAI3, DNAI7, DNAJC1, DNASE1, DND1, DNHD1, DOCK3, DOK5, DPEP1, DPP4, DPY19L2, DPYSL3, DPYSL5, DQX1, DRC2, DRC3, DRC5, DRD1, DRICH1, DSC2, DUOX2, DYNLRB2, ECHDC2, ECM1, ECT2L, EDNRA, EFCAB13, EFCAB6, EFHC1, EGFL6, EGR1, EHD4, EIF3CL, ELAPOR2, ELFN2, ELN, ELOVL3, EME2, EMILIN1, EMP1, ENO3, ENO4, ENPP1, ENTPD2, ENTPD8, ENTREP1, EPB41L3, EPDR1, EPHA10, EPHB6, EPHX2, ERAS, ERC2, ERMARD, ERO1A, ESPNL, ESR2, ETV1, EVI2A, EVPLL, EXD3, EXOC3L4, F13A1, F7, FA2H, FAAH, FABP7, FAM110B, FAM156A, FAM163B, FAM171A1, FAM221A, FAM227A, FAM229A, FAM24B, FAM25A, FAM3B, FAM3D, FAM53A, FAM86B1, FAN1, FAP, FAT3, FBLN2, FBN1, FBXO15, FBXO24, FBXO39, FBXO44, FCGR1A, FCGR2A, FCGR3A, FCGR3B, FDCSP, FERMT2, FFAR2, FGF12, FGF17, FGF19, FGF22, FGF5, FGFBP1, FGFR4, FITM1, FKBP10, FKBP14, FMOD, FN1, FNDC3B, FOLR2, FOXC2, FOXF2, FOXH1, FOXI1, FPR1, FPR2, FPR3, FRK, FRMPD1, FSD2, FSIP2, FSTL1, FTCD, FUT2, FXYD6, FZD1, GABRB2, GABRE, GAD1, GADD45G, GAK, GAL, GALNT1, GALNT10, GALNT12, GALNT5, GALNT9, GAPDH, GAPDHS, GARIN1A, GARNL3, GAS2, GASK1B, GATD3, GBP6, GBP7, GCGR, GCNA, GDF10, GDI2, GDNF, GFAP, GFPT2, GFRA3, GGH, GIGYF1, GIPR, GJA5, GJB2, GJB4, GKAP1, GLIPR2, GLIS3, GLP1R, GLT8D2, GLUD2, GMPR, GNMT, GNRH1, GNS, GOLGA6L9, GOLGA8A, GOLGA8B, GPC2, GPC6, GPD1, GPHA2, GPR12, GPR143, GPR173, GPR176, GPR34, GPR35, GPR39, GPR65, GPRASP1, GPRC5A, GPRC5D, GPT, GPX7, GPX8, GREM1, GREP1, GRIA4, GRID2IP, GRIK1, GRIK5, GRIN2C, GRM2, GRM6, GSDMB, GSDMD, GSTM2, GSTO1, GTF2IRD2, GUCA1B, GUCY1A1, GUCY1A2, GUCY1B1, GXYLT2, H2BC9, H3-5, HAAO, HAO2, HAPLN4, HAS2, HAUS7, HAVCR2, HBA1, HBA2, HBB, HEPHL1, HESX1, HEXD, HFM1, HGFAC, HIF1A, HIF3A, HMOX1, HOXA11, HOXB5, HPCAL4, HPN, HPX, HS3ST3B1, HS6ST2, HSD11B2, HSD17B3, HSD3B1, HSF4, HSPA13, HTR2B, HTRA1, HTRA3, HYDIN, ICAM5, IDNK, IFI27L2, IGF2, IGFALS, IGFL4, IGFN1, IGHMBP2, IGSF21, IGSF9B, IKBIP, IL11, IL11RA, IL13RA1, IL1A, IL1B, IL1RN, IL20, IL24, IL36A, IL6, IL7R, INAFM2, INHA, INHBA, INHBC, INHBE, INSC, INSYN2B, INTU, IQCN, IRX6, ISLR, ITGA1, ITGA11, ITGA5, ITGAV, ITGB1, ITGB3, ITGB5, ITGB7, ITIH3, ITIH4, IZUMO4, JAKMIP2, JAKMIP3, JCHAIN, JPH3, KBTBD12, KCNC3, KCND2, KCNE3, KCNE4, KCNF1, KCNG1, KCNH2, KCNIP2, KCNJ3, KCNJ8, KCNK2, KCNMB2, KCNMB3, KCNQ4, KCNU1, KCP, KCTD12, KCTD19, KDELR3, KIAA0319, KIF12, KIF1A, KIF26B, KIFC2, KIRREL2, KLHDC9, KLHL31, KLHL41, KLK1, KLK12, KLK13, KLK9, KLRF2, KPNA2, KRT13, KRT2, KRT24, KRT32, KRT35, KRT4, KRT72, KRT73, KRT74, KRT79, KRT81, KRT82, KRT85, KRT86, KRT9, KRTAP11-1, KRTAP5-10, KRTAP5-9, KY, KYAT1, KYNU, L3MBTL1, LAMA5, LAMB4, LAMP5, LAPTM5, LASP1NB, LAT, LATS2, LCAT, LCE3C, LCN10, LCN12, LCNL1, LDHD, LEAP2, LEFTY1, LEKR1, LENG8, LEPR, LGALS1, LGALS4, LGALS9C, LGI2, LGI3, LHFPL2, LHFPL7, LHX4, LIME1, LIMS1, LIN7A, LIPG, LMCD1, LMNTD2, LOC102723564, LOC102724594, LOC389831, LOC391322, LOX, LOXL2, LPAR1, LPIN3, LRCH2, LRFN1, LRGUK, LRIT3, LRRC15, LRRC17, LRRC25, LRRC26, LRRC32, LRRC37A3, LRRC43, LRRC55, LRRC56, LRRC59, LRRC75A, LRRC75B, LSM11, LSMEM1, LTF, LTK, LUC7L, LUC7L3, LUM, LY6E, LY86, LY96, LYG1, LYG2, LYN, LYPD1, LYVE1, LYZ, MAB21L1, MAB21L2, MAD2L1, MAFK, MAGEA12, MAGI1, MAL, MAMDC4, MAN1A1, MAP4K1, MAPK10, MAPK8IP2, MASP2, MAST1, MATCAP1, MATN1, MCF2L, MCM10, MCOLN3, MDGA1, MDH1B, MED12L, MEDAG, MEGF10, MEGF6, METAP1D, METTL27, MFAP5, MIGA2, MKX, MLC1, MLPH, MLXIPL, MMP1, MMP12, MMP13, MMP14, MMP16, MMP17, MMP2, MMP3, MMP7, MN1, MNDA, MNMIP1, MOB1A, MORN1, MOV10L1, MPEG1, MPL, MPP3, MPZ, MRC1, MRGPRF, MROH2A, MROH7, MRPL54, MS4A1, MS4A4A, MS4A6A, MS4A7, MSANTD2, MSH4, MSR1, MSS51, MST1, MTCP1, MTERF2, MTHFD2, MUC5B, MUC7, MXD1, MXRA5, MYADM, MYCBPAP, MYDGF, MYH14, MYH15, MYH3, MYH7B, MYL7, MYO15A, MYO15B, MYO18A, MYO18B, MYO7B, MYOM1, MYOZ3, MZF1, NAMPT, NAPB, NAPSA, NBPF11, NBPF12, NBPF14, NBPF20, NBPF26, NBPF8, NBPF9, NCEH1, NDNF, NDUFA11, NDUFA13, NDUFB1, NEB, NEIL1, NEK11, NETO1, NETO2, NFKBID, NGEF, NIBAN3, NID2, NISCH, NKAIN4, NKPD1, NKTR, NLRP9, NME1, NMNAT3, NNAT, NNMT, NOL3, NOL4, NOMO3, NOXA1, NOXRED1, NPAS1, NPC1L1, NPEPL1, NPFF, NPHP3, NPHS1, NPIPA1, NPIPA5, NPIPA8, NPIPB11, NPIPB15, NPIPB3, NPIPB4, NPIPB5, NPM2, NPPA, NR6A1, NRBP2, NRG1, NRG2, NRG4, NRK, NRN1L, NRP2, NRXN1, NT5E, NTF4, NTM, NTN5, NUTM2D, NUTM2G, OBSCN, OCA2, ODAD1, ODAD3, ODAD4, ODAPH, OLAH, OLFML2B, OLFML3, OLIG2, OLR1, OMD, OSBPL7, OSM, OTX1, OVGP1, OXER1, P2RX1, P2RY12, P3H3, P4HA1, P4HA3, PABPC1L, PABPC3, PABPN1L, PADI1, PALM3, PAM, PAPLN, PAPSS2, PAQR6, PATL2, PAX9, PBX4, PCARE, PCDH11Y, PCDH19, PCDH7, PCDHA10, PCDHB15, PCDHB5, PCDHGA10, PCDHGB1, PCDHGC3, PCLAF, PCNT, PCOLCE, PCP2, PCSK4, PCSK5, PCSK9, PDCD1LG2, PDE3A, PDE4D, PDE6A, PDE6C, PDGFRA, PDGFRB, PDGFRL, PDLIM3, PDPN, PDZD4, PDZK1, PEBP4, PEG10, PFKFB3, PFN4, PGGHG, PHACTR3, PHYHD1, PHYHIP, PI15, PIDD1, PIGR, PIK3AP1, PIK3C2G, PIP5KL1, PIRT, PITX1, PJVK, PKD1L1, PKD1L2, PKD1L3, PKIA, PKM, PLA2G6, PLAC8L1, PLAT, PLAU, PLAUR, PLCH1, PLCZ1, PLEK, PLEKHG4B, PLGLB1, PLGLB2, PLIN4, PLOD1, PLOD2, PLTP, PLXDC2, PLXNB1, PM20D1, PMFBP1, PNCK, PNISR, PNMA3, PNPLA5, PNPLA7, POLN, POLR2J3, POLR2L, PON1, POPDC1, POPDC3, POSTN, POU5F1, POU5F1B, PPA1, PPBP, PPEF1, PPIC, PPIP5K1, PPM1N, PPOX, PRAM1, PRCD, PRDM8, PRDX4, PRICKLE4, PRKAG3, PRKD1, PRKG1, PRMT8, PROC, PROCA1, PRR11, PRR22, PRRG1, PRRT4, PRRX1, PRSS23, PRSS3, PRSS50, PRX, PTCH1, PTCH2, PTGIS, PTGS2, PTK2B, PTPN20, PTPN5, PTPRD, PTPRG, PTPRQ, PXDN, PYGM, PYROXD2, QRICH2, QTRT1, RAB17, RAB23, RAB26, RAB31, RAB40A, RABL2A, RANBP17, RASA4, RASGRP2, RASSF7, RASSF8, RB1, RBM11, RBM20, RBM6, RBP2, RCAN2, RCN3, RDH5, RERGL, RFK, RFPL3, RFX4, RGL3, RGL4, RGS11, RGS18, RGS4, RHBDL1, RHCG, RHOBTB3, RHOXF1, RHPN1, RIBC1, RIC3, RIN2, RNASE1, RNASE7, RNF112, RNF144A, RNF150, RNH1, ROMO1, RPL22L1, RPS12, RPS21, RPS26, RPS29, RPS6KL1, RPS9, RPSA2, RRM2, RSKR, RSPH1, RSPO1, RSPO4, RSRP1, RTN4RL1, RUFY4, RUNX2, RYR1, RYR3, S100A12, S100A13, S100A2, S100A4, S100A8, S100A9, S100P, S1PR3, SACK1D, SACK1E, SALL1, SAMD5, SAP25, SAXO4, SBSPON, SCARF2, SCART1, SCGB1A1, SCGB3A2, SCML4, SCN11A, SCN2A, SCUBE3, SDS, SEC14L4, SEC14L6, SEC23A, SEC24D, SEC31B, SEC61G, SEL1L3, SELENOM, SELENOO, SELENOV, SEMA5B, SERF2, SERHL2, SERPINB1, SERPINB11, SERPINF1, SEZ6L, SFRP1, SFRP2, SFRP4, SFRP5, SFTPD, SGCD, SGK2, SGSM1, SH2B1, SH3BP2, SHOC1, SHOX2, SIGLEC5, SIRAL2, SKOR1, SLC10A4, SLC16A11, SLC16A12, SLC16A8, SLC18A3, SLC22A1, SLC22A31, SLC22A5, SLC23A3, SLC24A4, SLC25A27, SLC25A34, SLC25A41, SLC26A1, SLC27A6, SLC2A10, SLC2A3, SLC2A4, SLC2A5, SLC30A4, SLC39A8, SLC41A2, SLC52A1, SLC5A12, SLC5A9, SLC6A12, SLC6A13, SLC6A14, SLC6A16, SLC6A9, SLC7A10, SLC7A11, SLC7A7, SLC7A9, SLC9A3, SLC9A5, SLC9C1, SLCO2B1, SLCO4A1, SLFNL1, SLIRP, SLIT2, SLITRK2, SLITRK4, SLITRK5, SLPI, SMC1B, SMIM3, SMOC2, SMTNL1, SMTNL2, SNAI1, SNORC, SNRNP70, SNRPD2, SNTG2, SNX10, SNX32, SOCS3, SOD2, SOX8, SP5, SPACA6, SPACDR, SPAG17, SPAG8, SPARC, SPATA31E1, SPATC1L, SPDYE1, SPDYE5, SPDYE6, SPEF1, SPEF2, SPG7, SPIN3, SPINK7, SPIRE2, SPMAP2, SPOCK1, SPON1, SPP1, SPRR1A, SPRR2F, SPRR3, SPTBN4, SPTBN5, SRGN, SRPK3, SRPX2, SRSF5, SSR3, SSR4, SSUH2, ST6GAL2, ST8SIA4, STAC, STAC3, STAG3, STC1, STK26, STK31, STK32B, STK36, STKLD1, STPG3, STRC, SUGCT, SULF1, SULT1E1, SV2B, SVOPL, SYCE1L, SYCP2, SYN2, SYN3, SYNDIG1, SYNE4, SYT1, SYT12, SYT2, TAB3, TAF1C, TAS1R3, TAS2R4, TAS2R5, TBATA, TBC1D10C, TBC1D26, TBC1D8B, TBX6, TCAP, TCEA2, TCF15, TCHH, TCN1, TDRD10, TDRD12, TDRD5, TEKT2, TEKT3, TENM3, TENT5A, TERT, TESMIN, TEX22, TFAP2E, TFF3, TFR2, TG, TGFB1, TGFBR1, TGFBR3L, TGM1, TGM2, THBS2, THBS4, THPO, THRSP, THY1, TIMM8B, TIMP2, TLE6, TLR1, TLR2, TLR4, TLR7, TLR8, TMC5, TMC6, TMC8, TMEM116, TMEM145, TMEM151B, TMEM158, TMEM163, TMEM175, TMEM176A, TMEM176B, TMEM182, TMEM184A, TMEM200A, TMEM221, TMEM232, TMEM26, TMEM35A, TMEM40, TMEM47, TMEM74B, TMEM80, TMEM86B, TMEM88, TMEM8B, TMEM91, TMEM92, TMOD4, TMPRSS11A, TMPRSS11D, TMPRSS5, TMPRSS6, TMSB10, TMSB15A, TNFAIP6, TNFRSF10C, TNFRSF25, TNFSF4, TNK2, TNNT1, TNNT2, TOGARAM2, TP53TG5, TPO, TREM1, TRIM45, TRIM54, TRIM66, TRIM67, TRIM73, TRIM74, TRPA1, TRPV1, TRPV6, TSGA10, TSHZ3, TSNAXIP1, TSPAN10, TSPAN4, TSPEAR, TSPOAP1, TSSK3, TTC14, TTC21A, TTLL10, TTLL3, TTLL9, TUBA1C, TUBB8, TUBG2, TUBGCP6, TULP1, TWSG1, TXNDC17, UBAP1L, UBQLNL, UBXN11, UCHL1, UCN, UCN2, UCP3, UNC13A, UNC13D, UNC5B, UNC5C, UNC5CL, UNC5D, UPB1, UPP1, UQCRQ, USP6, VAT1L, VAX2, VCX, VCX3A, VCX3B, VGLL3, VIM, VIPR1, VLDLR, VN1R1, VNN2, VSIG1, VSIG2, VSIG4, VWA3A, VWCE, WASHC1, WBP1, WDR27, WDR90, WDR93, WDR97, WFIKKN1, WFIKKN2, WHRN, WIF1, WNK4, WNT2, WNT3A, WNT7A, WSCD2, XAF1, YBX2, YJEFN3, ZAP70, ZBBX, ZBED3, ZDBF2, ZDHHC11, ZDHHC11B, ZEB1, ZFC3H1, ZFP2, ZFR2, ZG16B, ZGLP1, ZMAT1, ZMYND15, ZNF10, ZNF117, ZNF133, ZNF135, ZNF154, ZNF208, ZNF229, ZNF300, ZNF334, ZNF337, ZNF404, ZNF418, ZNF454, ZNF469, ZNF471, ZNF521, ZNF528, ZNF541, ZNF577, ZNF578, ZNF630, ZNF682, ZNF692, ZNF75A, ZNF789, ZNF83, ZNF90, ZNG1E, ZNG1F, ZPLD1, ZSCAN1, ZSCAN4, ZYG11A
